Paper: PMC9808086
Source: Rummagene, which extracts columns of genes from supplementary tables. Genes are given as human symbols even where the study used another organism, and not in the table's order.

Column: fnins-16-1060111.nxml--Gene_name
Caption: NEFM, NCALD, LOC387856, HPRT1, GABRG2, FGF12, ENC1, CHGB, CAP2, and ADCYAP1 (Figure 5C and **Table 5**)  Nineteen DEGs listPCSK1CAP2LOC387856VSNL1PAK1GABRG2SLC12A5ADCYAP1TAGLN3NCALDSVOPRTN1FGF12ENC1CHGBNSFNEFMSYPHPRT1
Genes (18): ADCYAP1 CAP2 CHGB ENC1 FGF12 GABRG2 HPRT1 NCALD NEFM NSF PAK1 PCSK1 RTN1 SLC12A5 SVOP SYP TAGLN3 VSNL1
